Paper: PMC13681114
Gene lists read by software from the paper's tables and supplementary files (Rummagene). Names were converted to human gene symbols, whatever the organism studied; row order is not kept.

Column: medi-105-e51090-s001.xlsx-Table_S1-Unnamed_1
Genes (13): CACNB4 CACNA2D1 CACNA1F CACNA1C CACNB3 CACNB1 CACNA1S ADRB1 CACNA2D2 ADRB2 CACNG1 CACNA1D CACNB2

Column: medi-105-e51090-s002.xlsx-Table_S2-Table_S2_Target-proximal_genetic_instruments_for_seven_antihypertensive_drug-target_classes_in_Europeans; medi-105-e51090-s003.xlsx-Table_S3-Table_S3_Target-proximal_genetic_instruments_for_five_antihypertensive_drug-target_classes_in_East_Asians; medi-105-e51090-s004.xlsx-Table_S6-Table_S6_Positive-control_MR_associations_between_antihypertensive_drug-target_proxies_and_hypertension; medi-105-e51090-s005.xlsx-Table_S4-Table_S4_MR_associations_between_antihypertensive_drug-target_proxies_and_thyroid_diseases_in_Europeans_and_East_Asians; medi-105-e51090-s006.xlsx-Table_S5-Table_S5_MR_associations_between_seven_antihypertensive_drug-target_proxies_and_three_thyroid-related_proteins_in_Europeans
Genes (5): KCNJ11 CYP17A1 ACE PDE5A KCNH2
